Paper: PMC11179434
Gene lists read by software from the paper's tables and supplementary files (Rummagene). Names were converted to human gene symbols, whatever the organism studied; row order is not kept.

Column: Table2.XLSX-Exosomes_EXOs-Unnamed_0
Genes (1412): A2M, AARS1, AASDHPPT, ABCA1, ABCC1, ABCC4, ABCE1, ABI1, ABRACL, ACADVL, ACHE, ACLY, ACO1, ACOT7, ACSL4, ACTB, ACTC1, ACTG1, ACTN1, ACTN4, ACTR1A, ACTR2, ACTR3, ACVR1, ADAM10, ADAM17, ADAM9, ADAMTS12, ADAMTS13, ADAMTS7, ADAMTSL1, ADD1, ADGRL2, ADH5, ADK, ADSL, ADSS2, AEBP1, AGRN, AHCY, AHCYL1, AHNAK, AIDA, AIMP2, AK1, AKAP12, AKR1A1, AKR1B1, AKR1C3, AKR7A2, ALCAM, ALDH16A1, ALDH18A1, ALDH1A3, ALDH9A1, ALDOA, ALDOC, AMACR, AMPD2, ANGPTL2, ANGPTL4, ANKH, ANO6, ANP32A, ANP32B, ANPEP, ANTXR1, ANTXR2, ANXA1, ANXA10, ANXA11, ANXA3, ANXA4, ANXA5, ANXA6, ANXA7, AOC3, AP1B1, AP1M1, AP2A1, AP2A2, AP2B1, AP2M1, AP3D1, APEH, APLP2, APOB, APOC3, APP, APRT, AQP1, ARCN1, ARF1, ARF4, ARF6, ARHGAP1, ARHGDIA, ARL3, ARL6IP5, ARL8B, ARPC1A, ARPC1B, ARPC2, ARPC3, ARPC4, ARPC5, ASL, ASNS, ASS1, ATIC, ATL3, ATP1A1, ATP1B1, ATP1B3, ATP2A2, ATP2B1, ATP2B4, ATP5F1A, ATP5F1B, ATP6AP2, ATP6V0D1, ATP6V1A, ATP6V1B2, ATXN10, B2M, B4GALT1, B4GAT1, BAG2, BAG3, BANF1, BASP1, BAX, BAZ2B, BCAM, BCAP31, BCAT1, BGN, BLMH, BLVRB, BMP1, BMPER, BRK1, BSG, BST1, BTN2A1, BUB3, BZW1, C1QTNF1, C1R, C1S, C3, C8B, CAB39, CACNA2D1, CAD, CADM1, CALD1, CALHM5, CALM1, CALML5, CALR, CALU, CAMK2D, CAND1, CANX, CAP1, CAPN1, CAPN2, CAPN5, CAPNS1, CAPZA1, CAPZA2, CAPZB, CARS1, CASK, CAV1, CAVIN1, CBR1, CCDC80, CCT2, CCT3, CCT4, CCT5, CCT6A, CCT7, CCT8, CD109, CD151, CD200, CD248, CD276, CD44, CD46, CD47, CD55, CD58, CD59, CD63, CD81, CD82, CD9, CD99, CDC37, CDC42, CDC42BPA, CDC42BPB, CDCP1, CDH11, CDH13, CDH2, CEMIP, CEMIP2, CFH, CFL1, CFL2, CHI3L1, CHMP4B, CHMP6, CHP1, CHRM2, CHST14, CKAP4, CLDN11, CLDND1, CLEC11A, CLIC1, CLIC4, CLMP, CLSTN1, CLTA, CLTB, CLTC, CLU, CMPK1, CNDP2, CNN2, CNP, CNTN1, COL11A1, COL12A1, COL15A1, COL16A1, COL18A1, COL1A1, COL1A2, COL3A1, COL4A1, COL4A2, COL5A1, COL5A2, COL6A1, COL6A2, COL6A3, COL7A1, COLGALT1, COMP, COMT, COPA, COPB1, COPB2, COPE, COPG1, COPS2, COPS3, COPS4, COPS5, COPS6, CORO1A, CORO1B, CORO1C, COTL1, CPNE1, CPNE3, CPZ, CRABP2, CRB2, CRTAP, CS, CSDE1, CSE1L, CSNK1G1, CSNK2A1, CSPG4, CSRP1, CST3, CSTB, CTHRC1, CTNNA1, CTNNA2, CTNNB1, CTNND1, CTPS1, CTSB, CTSD, CTTN, CUL1, CXCL1, CXCL5, CXCL6, CYB5R3, CYBRD1, CYFIP1, CYRIB, DAB2, DARS1, DBN1, DBNL, DCBLD2, DCHS1, DCN, DCTN1, DCTN2, DDAH1, DDAH2, DDOST, DDR2, DDX1, DDX3X, DDX5, DERA, DHX15, DHX9, DIP2B, DIP2C, DKK3, DLG1, DMBT1, DNAJA1, DNAJA2, DNASE1L1, DNM2, DNPEP, DPP3, DPP4, DPYSL2, DPYSL3, DSC1, DSG1, DSG2, DSP, DSTN, DYNC1H1, DYNC1I2, DYNLL1, DYNLT1, ECE1, ECM1, ECPAS, EDIL3, EEF1A1, EEF1B2, EEF1D, EEF1G, EEF2, EFEMP1, EFEMP2, EFNB1, EGFR, EHD1, EHD2, EHD3, EHD4, EIF1, EIF2S1, EIF2S2, EIF2S3, EIF3A, EIF3B, EIF3CL, EIF3D, EIF3E, EIF3F, EIF3H, EIF3I, EIF3K, EIF3L, EIF3M, EIF4A1, EIF4A3, EIF4G1, EIF4H, EIF5, EIF5A, EIF5B, EIF6, ELOC, EMILIN1, ENAH, ENG, ENO1, ENO2, ENPP1, EPB41L2, EPHA2, EPHB2, EPHB3, EPRS1, ERBIN, ERP44, ESD, ESYT1, ETF1, EVA1A, EVA1B, EXOC4, EXT1, EXT2, EZR, F10, F11R, F13A1, F3, FABP5, FAH, FAM171A1, FAM234A, FAM3C, FAP, FARP1, FARSA, FAS, FASN, FAT1, FAT4, FBLN1, FBLN2, FBLN5, FBN1, FBN2, FCGBP, FDPS, FERMT2, FERMT3, FGF2, FGF7, FGG, FH, FHL2, FKBP10, FKBP1A, FKBP4, FLG2, FLII, FLNA, FLNB, FLNC, FLOT1, FLOT2, FLRT2, FLT1, FMNL2, FMOD, FN1, FRMD6, FSCN1, FST, FSTL1, FTH1, FTL, FXR2, FZD7, G3BP1, G6PD, GAA, GALK1, GALNT13, GALNT2, GANAB, GAP43, GAPDH, GART, GAS6, GBA1, GBE1, GCLM, GCN1, GDF15, GDI1, GDI2, GFPT1, GFPT2, GIPC1, GJA1, GLB1, GLG1, GLIPR2, GLO1, GLRX3, GLUD1, GMFB, GMPPA, GMPPB, GNA11, GNA13, GNAI1, GNAI2, GNAI3, GNAQ, GNAS, GNB1, GNB2, GNB4, GNG12, GNG2, GNG5, GOLGA7, GOLIM4, GOLM1, GPC1, GPC6, GPI, GPRC5A, GPS1, GPX1, GPX4, GRK6, GSDME, GSN, GSPT1, GSR, GSTM2, GSTM3, GSTO1, GSTP1, GYG1, GYS1, H1-0, H1-10, H1-2, H1-5, H2AC14, H2AX, H2AZ2, H2BC12, H2BC26, H3-4, H3-7, H3C1, H3C15, H4C1, HADHA, HAPLN1, HARS1, HAS2, HDLBP, HEBP1, HEG1, HEXB, HGF, HGFAC, HGS, HINT1, HK1, HLA-A, HLA-B, HMGA1, HMGA2, HMGB1, HMGB2, HNRNPA1, HNRNPA2B1, HNRNPCL2, HNRNPD, HNRNPF, HNRNPH1, HNRNPK, HNRNPL, HNRNPM, HNRNPU, HP1BP3, HPCAL1, HPR, HRNR, HSD17B4, HSP90AA1, HSP90AB1, HSP90B1, HSPA13, HSPA1B, HSPA2, HSPA4, HSPA5, HSPA8, HSPA9, HSPB1, HSPB6, HSPD1, HSPG2, HSPH1, HTRA1, HTRA3, HUWE1, HYOU1, IARS1, ICAM1, IDH1, IDH2, IFITM3, IGF1R, IGF2BP1, IGF2R, IGFBP3, IGFBP4, IGFBP5, IGFBP7, IGSF8, IL6, IL6ST, ILF2, ILK, IMPDH2, INHBA, INHBE, INPP5A, IPO4, IPO5, IPO7, IPO9, IQGAP1, IRGQ, IST1, ITCH, ITGA1, ITGA11, ITGA2, ITGA3, ITGA4, ITGA5, ITGA6, ITGAV, ITGB1, ITGB3, ITGB5, JAK1, JAM3, JUP, KARS1, KCTD12, KHDRBS1, KHSRP, KIF5B, KIRREL1, KLC1, KPNA1, KPNB1, KPRP, KRAS, KRT1, KRT10, KRT14, KRT16, KRT18, KRT19, KRT2, KRT33B, KRT5, KRT6C, KRT72, KRT8, KRT86, KRT9, LAMA2, LAMA4, LAMA5, LAMB1, LAMB2, LAMC1, LAMP1, LAMP2, LAP3, LARS1, LASP1, LDHA, LDHB, LGALS1, LGALS3BP, LHFPL2, LIMS1, LIN7C, LLGL1, LMAN1, LMAN2, LMNA, LOX, LOXL2, LPAR1, LPP, LRP1, LRRC17, LRRC32, LRRC47, LRRC57, LSS, LTBP1, LTBP2, LUM, LXN, LYN, LYPLA1, LYPLA2, M6PR, MACF1, MACROH2A1, MACROH2A2, MAMDC2, MAN1A1, MAN2A1, MAN2B1, MANBA, MAP1B, MAP2K2, MAP4K4, MAPK1, MAPRE2, MARCKS, MARCKSL1, MASP1, MAT2A, MATN2, MCAM, MDH1, MDH2, MDK, ME1, MEAK7, MELTF, MEST, MFAP2, MFAP4, MFGE8, MGRN1, MIF, MME, MMP1, MMP14, MMP2, MOB1A, MPP1, MPZL1, MRC2, MRGPRF, MSN, MT-CO2, MTAP, MTHFD1, MUC16, MVB12A, MVP, MXRA5, MXRA8, MYADM, MYH10, MYH9, MYL12A, MYL6, MYL9, MYO10, MYO1B, MYO1C, MYOF, NAA15, NAGK, NAMPT, NAP1L1, NAP1L4, NAPA, NARS1, NCAM2, NCKAP1, NCS1, NCSTN, NDRG1, NECTIN2, NECTIN3, NEK7, NEO1, NIBAN1, NIBAN2, NID1, NID2, NME1, NNMT, NONO, NOTCH2, NOTCH3, NPEPPS, NPM1, NPM3, NPTN, NQO1, NRAS, NRDC, NRG1, NRP1, NRP2, NSF, NT5E, NUCB1, NUCB2, NUCLEOLIN, OGA, OGN, OLA1, OLFML3, OTUB1, OXSR1, P3H1, P4HA1, P4HA2, P4HB, PA2G4, PABPC1, PACSIN2, PACSIN3, PAFAH1B1, PAICS, PAK3, PALLD, PANX1, PAPPA, PAPSS1, PAPSS2, PARK7, PARP4, PCBP1, PCBP2, PCDH10, PCDH7, PCDHGC3, PCOLCE, PCYOX1, PDCD10, PDCD1LG2, PDCD6, PDCD6IP, PDGFRB, PDIA3, PDIA4, PDLIM5, PDLIM7, PDXK, PEA15, PEBP1, PEF1, PEPD, PFAS, PFDN5, PFKL, PFKM, PFKP, PFN1, PGAM1, PGD, PGK1, PGLS, PGM1, PGM3, PGRMC1, PHB1, PHB2, PHGDH, PHLDA3, PHPT1, PI4KA, PICALM, PIP5K1C, PKM, PKN2, PKP2, PLAT, PLAU, PLAUR, PLCB3, PLCD1, PLCD3, PLD3, PLEC, PLEKHO2, PLIN3, PLOD1, PLOD2, PLOD3, PLPP1, PLPP3, PLS3, PLSCR3, PLTP, PLXDC2, PLXNA1, PLXNB2, PODN, POLR2H, POSTN, PPFIBP1, PPIA, PPIB, PPM1F, PPME1, PPP1CA, PPP1CB, PPP1R12A, PPP1R7, PPP2CA, PPP2R1A, PPP2R2A, PPP3CA, PRAF2, PRDX1, PRDX2, PRDX3, PRDX4, PRDX5, PRDX6, PREP, PRKAA1, PRKAG1, PRKAR1A, PRKAR2A, PRKCA, PRKCSH, PRKDC, PRMT1, PRMT5, PRNP, PROCR, PRPF19, PRPF8, PRPS1, PRSS23, PSAP, PSAT1, PSD3, PSEN1, PSMA1, PSMA2, PSMA3, PSMA4, PSMA5, PSMA6, PSMA7, PSMB1, PSMB2, PSMB3, PSMB4, PSMB5, PSMB6, PSMB7, PSMC1, PSMC2, PSMC3, PSMC4, PSMC5, PSMC6, PSMD1, PSMD11, PSMD12, PSMD13, PSMD14, PSMD2, PSMD3, PSMD6, PSMD7, PSMD8, PSMD9, PSME2, PTGES3, PTGFRN, PTGR1, PTK7, PTMA, PTMS, PTP4A1, PTPRA, PTPRF, PTPRJ, PTPRK, PTX3, PVR, PXDN, PYGB, PYGL, QDPR, QPRT, QSOX1, RAB10, RAB11B, RAB13, RAB14, RAB18, RAB1A, RAB1B, RAB21, RAB23, RAB2B, RAB31, RAB32, RAB34, RAB35, RAB3B, RAB5A, RAB5B, RAB5C, RAB6A, RAB7A, RAB8A, RAB8B, RAC1, RAC2, RACK1, RAD23B, RAI14, RALA, RALB, RALY, RAN, RANBP1, RANGAP1, RAP1A, RAP1B, RAP1GDS1, RAP2A, RAP2B, RAP2C, RARS1, RASA3, RCN1, RCN3, RDX, RECK, RER1, RFTN1, RGS20, RHBDF1, RHEB, RHOA, RHOB, RHOC, RHOG, RIPOR1, RND3, RNH1, RNPEP, RP2, RPL10, RPL10A, RPL11, RPL12, RPL13, RPL14, RPL15, RPL17, RPL18, RPL18A, RPL19, RPL21, RPL22, RPL23, RPL23A, RPL24, RPL26, RPL27, RPL27A, RPL28, RPL29, RPL3, RPL30, RPL31, RPL32, RPL34, RPL35A, RPL36, RPL4, RPL5, RPL6, RPL7, RPL7A, RPL8, RPL9, RPLP0, RPLP1, RPLP2, RPN1, RPN2, RPS11, RPS12, RPS14, RPS15A, RPS16, RPS17, RPS18, RPS19, RPS2, RPS20, RPS21, RPS23, RPS24, RPS25, RPS26, RPS27, RPS28, RPS3, RPS3A, RPS4X, RPS5, RPS6, RPS7, RPS8, RPS9, RPSA, RRAS, RRAS2, RRBP1, RRM2, RTCB, RTN4, RTRAF, RUVBL1, RUVBL2, S100A10, S100A11, S100A13, S100A16, S100A6, SAR1A, SARM1, SBSN, SCAMP3, SCARB2, SCRIB, SCRN1, SDC4, SDCBP, SEC13, SEC16A, SEC22B, SEC23A, SEC24C, SEC24D, SEC31A, SERBP1, SERINC1, SERPINB2, SERPINB6, SERPINE1, SERPINE2, SERPINF1, SERPINH1, SETSIP, SF3B3, SFN, SFPQ, SGCD, SH3BGRL3, SH3BP4, SH3GL1, SH3GLB1, SH3PXD2B, SHMT2, SIRPB1, SLC12A2, SLC16A1, SLC16A2, SLC16A3, SLC19A1, SLC1A4, SLC1A5, SLC25A5, SLC26A2, SLC29A1, SLC2A1, SLC2A3, SLC30A1, SLC35B2, SLC35F6, SLC38A1, SLC38A2, SLC39A10, SLC39A14, SLC39A6, SLC3A2, SLC44A1, SLC44A2, SLC4A4, SLC4A7, SLC5A3, SLC5A6, SLC7A1, SLC7A5, SLC8A1, SLC9A1, SLIT2, SMAD3, SMS, SMURF2, SNAP23, SND1, SNRNP200, SNRNP70, SNRPE, SNRPF, SNRPG, SNTB2, SNX17, SNX3, SNX33, SNX6, SOD1, SOD2, SPARC, SPOCK1, SPON2, SPTAN1, SPTBN1, SQSTM1, SRC, SRGAP2, SRI, SRM, SRP68, SRP72, SRPX, SRPX2, SRSF1, SRSF2, SRSF3, SRSF6, SRSF7, SSBP1, SSC5D, SSR4, STAM, STAT1, STC1, STC2, STIP1, STK10, STK24, STOM, STRAP, STUB1, STX12, STX4, STX7, STXBP1, STXBP3, SUB1, SURF4, SVEP1, SYNCRIP, SYPL1, TAGLN, TAGLN2, TALDO1, TAOK1, TAOK3, TARS1, TBC1D24, TBCA, TBCB, TCIRG1, TCOF1, TCP1, TF, TFPI, TFPI2, TFRC, TGFB1, TGFBI, TGFBR1, TGM2, TGOLN2, THBS1, THBS2, THBS3, THBS4, THSD4, THY1, TIMP1, TIMP2, TIMP3, TINAGL1, TJP1, TKT, TLN1, TM4SF1, TM9SF2, TM9SF3, TMED10, TMED2, TMED7, TMED9, TMEM106B, TMEM132A, TMEM200A, TMSB10, TNC, TNFAIP6, TNFRSF10B, TNFRSF10D, TNPO1, TNS1, TNXB, TOLLIP, TOM1, TOP1, TPBG, TPI1, TPM2, TPM3, TPM4, TPP2, TPT1, TRIM28, TRIOBP, TSG101, TSKU, TSN, TSPAN14, TSPAN3, TSPAN4, TSPAN6, TSPAN9, TTYH3, TUBA1A, TUBA1B, TUBA1C, TUBA4A, TUBB, TUBB2A, TUBB3, TUBB4B, TUBB6, TUBB8, TUFM, TWF1, TWF2, TXN, TXNDC17, TXNDC5, TXNRD1, U2AF1, UACA, UAP1, UBA1, UBA52, UBA6, UBASH3B, UBE2D2, UBE2L3, UBE2M, UBE2NL, UBE2V2, UBQLN2, UBR4, UBTD1, UCHL1, UCHL3, UGDH, UGGT1, UGP2, UPF1, USO1, USP14, USP5, USP9X, VAMP3, VAPA, VARS1, VASN, VASP, VAT1, VAT1L, VBP1, VCAN, VCL, VCP, VDAC1, VDAC2, VEGFA, VIM, VPS28, VPS35, VPS37B, VPS37C, VTA1, VTN, VWA1, WARS1, WASF2, WASHC5, WDR1, WDR77, WNT5A, XPO1, XPO7, XPOT, XRCC5, XRCC6, XYLT1, YARS1, YBX1, YES1, YKT6, YWHAB, YWHAE, YWHAG, YWHAH, YWHAQ, YWHAZ, ZC3HAV1, ZDHHC5, ZYX

Column: Table1.XLSX-Conditioned_Media_CM-Unnamed_0
Genes (1368): A2M, AARS1, ABCC1, ABCE1, ABHD14B, ABRACL, ACAA2, ACADVL, ACAN, ACLY, ACO1, ACOT7, ACSL4, ACTB, ACTG1, ACTN1, ACTN4, ACTR1A, ACTR2, ACTR3, ADAM10, ADAM12, ADAM17, ADAM19, ADAM9, ADAMTS12, ADD1, ADD3, ADH5, ADK, ADSL, ADSS2, AEBP1, AGA, AGRN, AHCY, AHNAK, AHSA1, AIFM1, AIMP1, AIMP2, AK1, AK2, AKAP12, AKR1A1, AKR1B1, AKR7A2, ALCAM, ALDH16A1, ALDH18A1, ALDH1A3, ALDH7A1, ALDH9A1, ALDOA, ALDOC, ALYREF, ANGPTL2, ANGPTL4, ANP32A, ANP32B, ANP32E, ANPEP, ANTXR1, ANTXR2, ANXA1, ANXA10, ANXA11, ANXA3, ANXA4, ANXA5, ANXA6, ANXA7, AP1B1, AP1G2, AP1M1, AP2A1, AP2A2, AP2B1, AP2M1, AP2S1, AP3B1, AP3D1, AP3S1, APEH, APLP2, APOB, APOBEC3C, APOC3, APP, APRT, ARCN1, ARF4, ARF6, ARHGAP1, ARHGDIA, ARL3, ARPC1A, ARPC1B, ARPC2, ARPC3, ARPC5, ARSA, ASNS, ATIC, ATL2, ATP10A, ATP1A1, ATP1B3, ATP2A2, ATP2B1, ATP2B4, ATP5F1A, ATP5F1B, ATP5F1D, ATP5IF1, ATP6AP1, ATP6AP2, ATP6V1A, ATP6V1B2, ATRN, AXL, B2M, B3GAT3, B4GALT1, B4GALT4, B4GAT1, BAG2, BANF1, BASP1, BCAM, BCAT1, BGN, BLMH, BLVRB, BMP1, BMPER, BPNT1, BSG, BST1, BTD, BUB3, BZW1, C1QBP, C1QTNF1, C1R, C1S, C3, CACNA2D1, CAD, CALD1, CALR, CALU, CAND1, CANT1, CANX, CAP1, CAPG, CAPN1, CAPN2, CAPNS1, CAPRIN1, CAPZA1, CAPZA2, CAPZB, CARM1, CARS1, CASK, CAVIN1, CBR1, CBX3, CBX5, CCDC124, CCDC80, CCL2, CCL7, CCN1, CCN2, CCT2, CCT3, CCT4, CCT5, CCT6A, CCT7, CCT8, CD109, CD151, CD248, CD276, CD44, CD55, CD59, CD63, CD81, CD82, CD9, CD99, CDC37, CDC42, CDCP1, CDH11, CDH13, CDH2, CDK5RAP3, CEMIP2, CEP170, CFB, CFH, CFL1, CFL2, CHI3L1, CHID1, CHORDC1, CHP1, CHST11, CHST14, CIRBP, CKAP4, CLEC11A, CLEC3B, CLIC1, CLIC4, CLMP, CLSTN1, CLSTN3, CLTA, CLTB, CLTC, CLU, CMPK1, CNBP, CNDP2, CNN2, CNN3, CNP, CNPY2, COL11A1, COL12A1, COL15A1, COL16A1, COL18A1, COL1A1, COL1A2, COL3A1, COL4A1, COL4A2, COL4A3, COL4A5, COL5A1, COL5A2, COL6A1, COL6A2, COL6A3, COL7A1, COL8A1, COLGALT1, COPA, COPB1, COPB2, COPE, COPG1, COPS2, COPS3, COPS4, COPS5, COPS6, COPZ1, CORO1B, CORO1C, COTL1, CPA4, CPNE1, CPNE3, CPPED1, CRISPLD2, CRLF1, CRTAP, CRYZ, CS, CSE1L, CSF1, CSPG4, CSRP1, CSRP2, CST1, CST3, CSTB, CTHRC1, CTNNA1, CTNNA2, CTNNB1, CTNND1, CTPS1, CTSA, CTSB, CTSC, CTSD, CTSF, CTSL, CTSZ, CTTN, CUL4B, CUTA, CXCL1, CXCL3, CXCL5, CXCL6, CXCL8, CYB5R3, CYFIP1, DAG1, DARS1, DBI, DBN1, DBNL, DCBLD2, DCN, DCTN2, DCTPP1, DDAH2, DDB1, DDOST, DDX1, DDX17, DDX39B, DDX6, DES, DHX9, DIP2B, DKC1, DKK1, DKK3, DLD, DLG1, DNAJA2, DNAJB11, DNAJB9, DNAJC3, DNM1L, DNM2, DNPEP, DOCK7, DPP3, DPP4, DPP7, DPY30, DPYSL2, DPYSL3, DSC3, DSG2, DSP, DSTN, DYNC1H1, DYNC1I2, DYNLRB1, DYNLT1, EBF2, ECE1, ECHS1, ECM1, EDIL3, EEA1, EEF1B2, EEF1D, EEF1G, EEF2, EFEMP1, EFEMP2, EFHD2, EFTUD2, EGFR, EHD1, EHD2, EHD4, EIF1, EIF2A, EIF2S1, EIF2S2, EIF3A, EIF3B, EIF3D, EIF3E, EIF3F, EIF3H, EIF3I, EIF3J, EIF3K, EIF3L, EIF3M, EIF4A1, EIF4A2, EIF4A3, EIF4B, EIF4G1, EIF4H, EIF5, EIF5B, EIF6, ELAVL1, ELOB, ELOC, EMILIN1, EML4, ENAH, ENG, ENO1, ENO2, EPB41L2, EPG5, EPHA2, EPHB2, EPRS1, ERAP1, ERH, ERO1A, ERP29, ERP44, ESD, ESM1, ESYT1, ETF1, EVA1B, EXOSC2, EXT1, EXT2, EXTL2, EZR, F10, F13A1, F3, FABP5, FAH, FAM114A1, FAM3C, FAP, FARP1, FARSA, FASN, FAT1, FBLN1, FBLN2, FBLN5, FBN1, FBN2, FDPS, FERMT2, FGF7, FH, FIS1, FKBP10, FKBP3, FKBP4, FKBP9, FLG2, FLII, FLNA, FLNB, FLNC, FLT1, FN1, FSCN1, FST, FSTL1, FSTL3, FUCA2, FXR1, G3BP1, G3BP2, G6PD, GAA, GALC, GALNT1, GALNT10, GALNT2, GANAB, GAPDH, GART, GAS6, GATD3, GBA1, GBE1, GCLM, GCN1, GDF15, GDF6, GDI1, GDI2, GFPT1, GFPT2, GFUS, GGH, GJA1, GKAP1, GLA, GLB1, GLG1, GLIS1, GLO1, GLOD4, GLRX, GLRX3, GLS, GMFB, GMPPA, GMPPB, GNA11, GNA13, GNAI2, GNAI3, GNAQ, GNAS, GNB1, GNB2, GNB4, GNG12, GNG2, GNPNAT1, GNPTG, GNS, GOLM1, GOT1, GOT2, GPC1, GPC6, GPI, GPS1, GREM1, GRN, GSN, GSR, GSS, GSTM3, GSTO1, GSTP1, GYS1, H1-0, H1-10, H1-2, H1-5, H2AC21, H3C1, H3C15, H4C1, HADHA, HADHB, HAPLN1, HARS1, HAS2, HDGF, HDLBP, HEXA, HEXB, HGF, HGS, HINT1, HK1, HLA-A, HLA-B, HMCN1, HMGA1, HMGA2, HMGB2, HNRNPA2B1, HNRNPA3, HNRNPD, HNRNPDL, HNRNPF, HNRNPH1, HNRNPH3, HNRNPK, HNRNPL, HNRNPM, HNRNPR, HNRNPU, HP1BP3, HPRT1, HRAS, HRNR, HSD17B4, HSP90AA1, HSP90AB1, HSP90B1, HSPA13, HSPA4, HSPA5, HSPA8, HSPA9, HSPB1, HSPB6, HSPD1, HSPE1, HSPG2, HSPH1, HTRA1, HTRA3, HYOU1, IARS1, ICAM1, IDH1, IDH2, IDI1, IGF2, IGF2BP1, IGF2R, IGFBP3, IGFBP4, IGFBP5, IGFBP6, IGFBP7, IGSF8, IL11, IL1B, IL6, IL6ST, ILF2, ILF3, ILK, IMPA1, IMPDH2, INHBA, IPO4, IPO5, IPO7, IPO9, IQGAP1, IRGQ, ISG15, ISLR, ISYNA1, ITGA1, ITGA11, ITGA2, ITGA3, ITGA5, ITGAV, ITGB1, ITGB3, ITGB5, ITGBL1, JUP, KANK2, KARS1, KHDRBS1, KHSRP, KIF23, KIF5B, KITLG, KLC1, KPNA3, KPNA4, KPNB1, KRT1, KRT10, KRT14, KRT16, KRT17, KRT18, KRT19, KRT2, KRT5, KRT6A, KRT8, KRT9, KTN1, KYNU, LAMA2, LAMA4, LAMA5, LAMB1, LAMB2, LAMC1, LAMC2, LAMP1, LAMP2, LAMTOR5, LAP3, LARS1, LASP1, LDHA, LDHB, LDLR, LGALS1, LGALS3, LGALS3BP, LIF, LIMA1, LIPA, LIPG, LMAN1, LMAN2, LMCD1, LMNA, LMNB2, LOX, LOXL1, LOXL2, LOXL3, LRP1, LRPPRC, LRRC15, LRRC17, LRRC47, LRRC59, LRRFIP1, LTA4H, LTBP1, LTBP2, LTBP3, LTBP4, LUM, LXN, LYPLA1, MACF1, MACROH2A1, MAMDC2, MAN1A1, MAN1B1, MAN2A1, MANBA, MANF, MAP1B, MAP2K2, MAP4, MAPRE1, MARCKS, MARCKSL1, MASP1, MAT2A, MAT2B, MATN2, MBTPS1, MCFD2, MDH1, MDH2, MDK, ME1, MEST, METRNL, MFAP2, MFAP4, MFGE8, MGAT1, MGAT4B, MGAT5, MGP, MIF, MINPP1, MME, MMP1, MMP14, MMP2, MMP3, MMS19, MRC2, MRI1, MRPL12, MSN, MTAP, MTHFD1, MTPN, MVP, MXRA5, MXRA8, MYADM, MYDGF, MYH10, MYH9, MYL12A, MYL6, MYL9, MYO10, MYO1B, MYO1C, MYOF, NAA15, NACA, NAGK, NAGLU, NAMPT, NAP1L1, NAP1L4, NAPA, NARS1, NASP, NBL1, NCKAP1, NDRG1, NECTIN2, NEO1, NHERF1, NIBAN1, NIBAN2, NID1, NID2, NME1, NNMT, NONO, NOP56, NOP58, NOTCH2, NOTCH3, NPC2, NPEPPS, NPM1, NPM3, NQO1, NRDC, NRP1, NRP2, NSFL1C, NT5E, NUCB1, NUCKS1, NUCLEOLIN, NUDC, NUMA1, NUTF2, OAF, OGN, OLA1, OLFML3, OS9, OSTF1, OTUB1, P3H1, P3H3, P4HA1, P4HA2, P4HB, PA2G4, PABPC1, PABPN1, PAFAH1B1, PAFAH1B2, PAFAH1B3, PAICS, PALLD, PAM, PAMR1, PAPPA, PAPSS1, PAPSS2, PARK7, PARVA, PBDC1, PCBP1, PCDH10, PCK2, PCMT1, PCOLCE, PCYOX1, PDAP1, PDCD1LG2, PDCD5, PDCD6, PDCD6IP, PDGFC, PDGFD, PDGFRA, PDGFRB, PDGFRL, PDIA3, PDIA4, PDIA6, PDLIM1, PDLIM4, PDLIM5, PDLIM7, PDXK, PEA15, PEBP1, PEF1, PEPD, PFDN2, PFDN5, PFDN6, PFKL, PFKP, PFN1, PFN2, PGAM1, PGD, PGK1, PGLS, PGM1, PGM2, PGM3, PHB1, PHB2, PHGDH, PHPT1, PI16, PICALM, PKM, PLAT, PLAUR, PLBD2, PLD3, PLEC, PLIN3, PLOD1, PLOD2, PLOD3, PLS3, PLTP, PLXDC2, PLXNB2, PNP, PODN, POSTN, PPA1, PPIA, PPIB, PPM1F, PPM1G, PPME1, PPP1CB, PPP1R12A, PPP1R7, PPP2CA, PPP2R1A, PPP2R2A, PRCP, PRDX1, PRDX2, PRDX3, PRDX4, PRDX5, PRDX6, PRELP, PREP, PRKAR1A, PRKAR2A, PRKCA, PRKCSH, PRKDC, PRMT1, PRNP, PROCR, PRPF19, PRPF8, PRSS23, PSAP, PSAT1, PSMA1, PSMA2, PSMA3, PSMA4, PSMA5, PSMA6, PSMA7, PSMB1, PSMB2, PSMB3, PSMB4, PSMB5, PSMB6, PSMB7, PSMC1, PSMC2, PSMC3, PSMC4, PSMC5, PSMC6, PSMD1, PSMD11, PSMD12, PSMD13, PSMD14, PSMD2, PSMD3, PSMD4, PSMD5, PSMD6, PSMD7, PSMD8, PSMD9, PSME1, PSME2, PSPH, PTBP1, PTGDS, PTGES3, PTGFRN, PTGR1, PTK7, PTMA, PTMS, PTPN11, PTPRF, PTPRK, PTX3, PVR, PXDN, PYCR1, PYGB, PYGL, QPCT, QPRT, QSOX1, RAB10, RAB13, RAB14, RAB1A, RAB1B, RAB21, RAB23, RAB35, RAB7A, RAB8A, RAB8B, RACK1, RAD23A, RAD23B, RALA, RAN, RANBP1, RANGAP1, RAP1GDS1, RAP2C, RARRES1, RARS1, RBM3, RBM8A, RBP4, RCN1, RCN3, RDX, REXO2, RFTN1, RGMB, RHOA, RHOC, RHOG, RNASE4, RNASET2, RNH1, RNPEP, RO60, ROBO1, RPL10A, RPL11, RPL12, RPL13, RPL14, RPL15, RPL18, RPL18A, RPL19, RPL21, RPL22, RPL23, RPL23A, RPL24, RPL27, RPL27A, RPL28, RPL29, RPL3, RPL30, RPL31, RPL32, RPL34, RPL35A, RPL36, RPL38, RPL4, RPL5, RPL6, RPL7, RPL7A, RPL8, RPL9, RPLP1, RPLP2, RPN1, RPN2, RPS11, RPS12, RPS13, RPS14, RPS15, RPS15A, RPS16, RPS17, RPS18, RPS19, RPS2, RPS20, RPS21, RPS23, RPS24, RPS25, RPS27L, RPS28, RPS3, RPS3A, RPS4X, RPS5, RPS6, RPS7, RPS8, RPS9, RPSA, RRAS, RRBP1, RSU1, RTCB, RTN4, RTRAF, RUVBL1, RUVBL2, S100A10, S100A11, S100A13, S100A16, S100A6, SAR1A, SBDS, SCARB2, SCFD1, SCG2, SCRN1, SDC4, SDCBP, SDF4, SDHA, SEC13, SEC16A, SEC23A, SEC24C, SEC24D, SEC31A, SEMA3C, SEMA5A, SEMA7A, SERBP1, SERPINA3, SERPINB1, SERPINB2, SERPINB6, SERPINE1, SERPINE2, SERPINF1, SERPING1, SERPINH1, SF3A1, SF3B1, SF3B3, SFPQ, SGSH, SH3BGRL, SH3BGRL3, SH3GL1, SHANK3, SHMT2, SIAE, SIGLEC9, SIL1, SKP1, SLC16A1, SLC16A3, SLC1A4, SLC1A5, SLC25A3, SLC25A6, SLC2A1, SLC39A14, SLC3A2, SLC44A1, SLC4A7, SLC7A1, SLC7A5, SMS, SNAP23, SND1, SNRNP200, SNRNP70, SNRPD1, SNRPD2, SNRPD3, SNRPE, SNRPF, SOD1, SOD2, SPARC, SPOCK1, SPON2, SPTAN1, SPTBN1, SRI, SRM, SRP14, SRP68, SRP72, SRP9, SRPX, SRPX2, SRSF1, SRSF2, SRSF3, SSB, SSBP1, SSC5D, SSR4, SSRP1, ST3GAL1, ST6GAL2, ST6GALNAC5, STAM, STC1, STC2, STIP1, STK24, STMN1, STOM, STRAP, STUB1, STX12, STX4, SUGT1, SULF2, SURF4, SVEP1, SYNCRIP, TAGLN, TAGLN2, TALDO1, TARS1, TBCA, TCOF1, TCP1, TF, TFG, TFPI, TFPI2, TFRC, TGFB1, TGFB1I1, TGFB2, TGFBI, TGM2, TGOLN2, THBS1, THBS2, THBS3, THBS4, THOP1, THY1, TIMP1, TIMP2, TIMP3, TKT, TLN1, TMED10, TMED2, TMEM132A, TMOD3, TMPO, TMSB10, TMSB4X, TNC, TNFAIP6, TNPO1, TNPO3, TOLLIP, TOM1, TOR1B, TP53I3, TPBG, TPD52L2, TPI1, TPM1, TPM4, TPP1, TPP2, TPST1, TPT1, TRA2B, TRHDE, TRIM28, TSKU, TSLIG3A, TSN, TSPAN14, TSPAN4, TSPAN9, TTYH3, TUBA1B, TUBA1C, TUBB, TUBB1, TUBB3, TUBB4B, TUBB6, TUBB8, TUFM, TWF1, TWF2, TWSG1, TXN, TXNDC17, TXNDC5, TXNL1, TXNRD1, TYMP, UAP1, UBA1, UBA2, UBE2I, UBE2K, UBE2L3, UBE2M, UBE2Z, UBQLN2, UBR4, UCHL1, UCHL3, UFD1, UGDH, UGGT1, UGP2, UROD, USO1, USP14, USP5, USP7, USP9X, VAPA, VARS1, VASN, VASP, VAT1, VAT1L, VBP1, VCAN, VCL, VCP, VDAC1, VDAC2, VEGFA, VEGFC, VIM, VPS29, VPS35, VTA1, VTN, VWA1, WARS1, WDR1, WDR77, WNT5A, XPNPEP1, XPO1, XPOT, XRCC5, XRCC6, XYLT1, XYLT2, YARS1, YBX1, YKT6, YWHAB, YWHAE, YWHAG, YWHAH, YWHAQ, YWHAZ, ZYX
